Paper: PMC9442939
Source: Rummagene, which extracts columns of genes from supplementary tables. Genes are given as human symbols even where the study used another organism, and not in the table's order.

Column: 12938_2022_Article_1034.nxml--Unnamed_0
Caption: kinematic synergies were generated; the explained variance of each PCs is shown in Table **1**  The percentage of the variance explained by each PC of kinematic synergies is shown, values are expressed as the mean ± SDPC1PC2PC3PC4PC5PC6PC7PC8PC9
Genes (3): PCSK5, PCSK7, PCSK9
